Paper: PMC12233908
Gene lists read by software from the paper's tables and supplementary files (Rummagene). Names were converted to human gene symbols, whatever the organism studied; row order is not kept.

Column: pbio.3003259.s009.xlsx-Fig1-Unnamed_16
Genes (131): HECW1, CACNB2, CRYM, ERBIN, FAM234B, AP3B2, STXBP5L, EFR3A, GLS, FXYD7, TRIM37, SYN2, NAP1L2, IQSEC3, OXR1, ELAVL2, SERPINI1, CDK14, CREBZF, FRY, SLC17A7, REEP1, GUCY1B1, DIO2, THRB, PPP3R1, PLCL2, WWTR1, TIMM17A, AHNAK, NRXN1, SACS, PGK1, OSGIN2, WWOX, ENO2, RNFT2, SYT1, CAMTA1, GRM5, YWHAZ, GAP43, ENC1, AAK1, RGS4, ACTR10, HPRT1, MOAP1, GNG3, GRIA3, GNB5, TNS1, ITGB4, FBXW7, COPS8, CAP2, KALRN, MBOAT7, GABRA2, CX3CL1, CP, SCN3B, ELAVL4, SNAP25, B4GALNT1, ADD3, TRIM36, ATP6V1D, ST6GALNAC5, ITPKB, DIRAS2, KIFAP3, TOMM20, STMN2, PCSK2, KIF3C, HPCAL4, TSPAN5, DCAF6, ANK1, PRRX1, CD200, YWHAB, VAMP1, GAB1, LTF, SRD5A1, ATP6V1E1, RPH3A, PI4KA, NEFL, MPP1, CAMSAP1, PTPRN2, VSNL1, MAPRE3, FABP3, CD44, PCDH7, RALYL, OFD1, ATP2B3, COX7A2, SPRED2, NMNAT2, RANBP6, LRRFIP1, PCLO, NKTR, PDHA1, CFLAR, PAK3, ATP6V1H, INPP5F, MLLT11, ADD2, HTR2A, TJP2, RFX4, ATP2B1, MRPL15, MAP3K9, STS, DNAJC12, COX7B, NEFM, SNX10, ATP2B2, RUNDC3A, H4C4, KCNQ2

Column: pbio.3003259.s009.xlsx-Fig1-Unnamed_18
Genes (116): OXR1, NMNAT2, DCAF6, ATP6V1D, CDK14, TOMM20, GAP43, HTR2A, REEP1, ITGB4, ENC1, AP3B2, GRM5, ATP2B3, PAK3, NEFL, STXBP5L, WWTR1, PCLO, CACNB2, MOAP1, DNAJC12, VAMP1, HPRT1, COX7B, MRPL15, RPH3A, GLS, CRYM, PDHA1, EFR3A, TRIM36, INPP5F, CREBZF, DIRAS2, KALRN, STMN2, PTPRN2, TRIM37, PLCL2, WWOX, CD44, MAPRE3, NAP1L2, NEFM, GUCY1B1, RALYL, ELAVL4, LTF, TIMM17A, FABP3, CFLAR, GABRA2, RANBP6, ELAVL2, PGK1, PCSK2, KIFAP3, SCN3B, GNG3, TJP2, ITPKB, CAP2, RGS4, SNX10, SACS, ADD3, ACTR10, FAM234B, SERPINI1, FBXW7, RFX4, YWHAB, NRXN1, COX7A2, COPS8, ATP6V1H, SYN2, ANK1, GAB1, RNFT2, GRIA3, B4GALNT1, SNAP25, ATP2B1, CD200, HPCAL4, ATP2B2, CX3CL1, MAP3K9, MPP1, KIF3C, GNB5, CP, MBOAT7, NKTR, YWHAZ, PPP3R1, ATP6V1E1, MLLT11, AAK1, OFD1, PRRX1, CAMTA1, PI4KA, OSGIN2, KCNQ2, SRD5A1, ENO2, AHNAK, SLC17A7, ERBIN, VSNL1, ADD2, TNS1, SYT1
